Paper: PMC8967781
Source: Rummagene, which extracts columns of genes from supplementary tables. Genes are given as human symbols even where the study used another organism, and not in the table's order.

Column: NIHMS1741422-supplement-Source_Data_Fig_2__Extended_Data_Fig_3.xlsx-TMT6_MV411_DEP-name
Genes (383): AARS1 ABCE1 ACADVL ACLY ACTB ACTN1 ACTN4 ACTR3 AHSA1 AIFM1 ALB ALDH9A1 ALDOA ALDOC ANKLE2 ANP32A ANXA1 ANXA2 ANXA6 ANXA7 AP2A1 APEH APEX1 APRT ARCN1 ARG1 ARPC2 ASS1 ATAD3B ATIC ATP13A1 ATP1A1 ATP2A2 ATP5F1A ATP5F1B AZGP1 BUB3 BZW2 CAD CALM3 CALR CANX CAP1 CAPN1 CAPZB CASP14 CAT CBX3 CCAR2 CCT2 CCT3 CCT4 CCT5 CCT6A CCT7 CCT8 CEBPZ CHD4 CLEC11A CLIC1 CLTA CLTC CLU CLUH CNDP2 CNOT1 COLGALT1 COPB1 COPB2 COPG2 CORO1A COX4I1 COX5A CPSF6 CPT1A CS CSDE1 CSK CTSD DAD1 DARS1 DCD DDB1 DDX1 DDX17 DDX21 DDX39B DDX3X DDX42 DDX5 DHCR24 DHX15 DHX9 DLST DNAJC2 DNAJC9 DNMT1 DSC1 DSG1 DSP DTYMK DYNC1H1 EEF1D EEF2 EIF3A EIF3B EIF3CL EIF3D EIF3E EIF3L EIF4A1 EIF4G1 EIF4H EIF6 ENO3 EPRS1 ERMP1 ERP44 ESYT1 EZR FASN FERMT3 FH FKBP4 FLNA FUBP1 G3BP1 G6PD GANAB GDI2 GGCT GLUD1 GMPS GNAI2 GPI GSN GSS GSTP1 HADHA HK2 HLA-C HM13 HNRNPA1 HNRNPA2B1 HNRNPA3 HNRNPAB HNRNPDL HNRNPK HNRNPM HNRNPU HSD17B4 HSP90AA1 HSP90AB1 HSP90B1 HSPA14 HSPA4 HSPA8 HSPA9 HSPD1 HSPH1 IARS1 IDH2 ILF3 IMMT IMPDH2 IQGAP1 KARS1 KHSRP KPNB1 LAP3 LARS1 LBR LCP1 LDHA LDHB LETM1 LMNA LMNB1 LMNB2 LONP1 LRPPRC LRRC47 LRRC8C LRRFIP1 LTF LYZ MAD2L1 MAGT1 MATR3 MCM2 MCM3 MCM4 MCM5 MCM6 MDH1 MRPL37 MSH2 MSN MTA2 MTAP MTHFD1 MYH9 MYL12B NAA15 NASP NAT10 NCAPG NEK9 NONO NPM1 NSF NUCB2 NUCLEOLIN NUDT5 NUP210 P4HB PA2G4 PABPC1 PAICS PARK7 PARP1 PC PCBP1 PCBP2 PCCA PCMT1 PCNA PDCD6IP PDIA3 PDIA4 PDIA6 PEBP1 PFKL PFKP PGAM5 PGK1 PGM2 PHB1 PHGDH PKM PKP1 PLEC PLIN3 POLD1 PPAT PPIA PPM1G PPP2R1A PPP5C PRDX1 PRDX2 PREP PRKDC PRMT1 PRPF40A PRPF6 PRPF8 PRRC2C PSAT1 PSMA3 PSMA4 PSMB6 PSMC3 PSMD11 PSMD12 PSMD2 PSMD3 PSME2 PSME3 PTPN6 PUF60 PUS1 PYCARD PYGB PYGL RAB10 RAB11B RAB14 RAB1A RAB3C RAB7A RAC2 RACK1 RAD23B RANGAP1 RARS1 RHOG RNH1 RPL10 RPL13 RPL18 RPL19 RPL30 RPL31 RPL36 RPL36AL RPL6 RPN1 RPN2 RPS16 RPS19 RPS28 RPS3 RPS3A RPS4Y1 RPS5 RPS6 RPS8 RRBP1 RRM1 RRM2 RUVBL2 SEMG1 SERPINB12 SF1 SF3B1 SF3B2 SF3B3 SFPQ SH3BGRL3 SLC25A5 SMC2 SMC3 SMC4 SND1 SNRNP200 SQOR SRP68 SRRM2 SRRT SRSF1 SRSF5 SRSF6 STT3A SUPT16H SYNCRIP SYNGR2 TARS1 TBCA TCEA1 TCOF1 TCP1 TFRC TIMM17B TIMM44 TIMM50 TKT TLN1 TMPPE TMX1 TPM2 TPM3 TPR TRAP1 TRIM28 TTLL12 TUBA1B TUBA4A TUBB2A TUBB4B TUFM UBA1 UBE2M UBQLN2 UBTF UHRF1 UMPS USP14 USP5 VARS1 VCL VCP VDAC1 VIM VPS35 WARS1 XRCC5 YARS1 YWHAE YWHAH YWHAQ YWHAZ ZMPSTE24

Column: NIHMS1741422-supplement-Source_Data_Fig_2__Extended_Data_Fig_3.xlsx-InGelDigest-50kDa_MV411-Gene_Symbol
Genes (10): ALB ARHGEF33 ATP5F1B GUCY1A2 KRT1 KRT10 KRT2 KRT9 PRSS1 VNN1
